Paper: PMC12504147
Source: Rummagene, which extracts columns of genes from supplementary tables. Genes are given as human symbols even where the study used another organism, and not in the table's order.

Column: GTC-30-0-s002.xlsx-TableS1-gene_id
Genes (1854): SCARF2, ZNF420, STRN4, GPD1L, FBLN5, KATNAL2, ADISSP, POLE2, BOC, ZNF790, DEPDC4, MARCHF9, CIITA, SPN, CD40, GAS6, SAMSN1, EMID1, ZNF777, ARHGAP31, STK39, CNOT7, CPS1, MAP3K12, LPP, RNF32, C20orf204, FEN1, ANKRD39, PPP3R1, IFT70A, STK17A, TAF1A, ZFYVE19, FIG4, MIEN1, TIMP1, PRADC1, NCOA1, RORB, HNRNPLL, FN1, ARHGEF4, UBE2T, ADAM19, SCAND1, SLC43A2, RSL24D1, SIPA1L2, HARBI1, TRIM22, CSTF3, ZNF277, SF3B5, HSPA4L, ASTE1, RAP1GDS1, PRICKLE3, RAP2A, BMP1, TST, TEAD1, FARSB, HDHD2, RNF217, PIH1D1, FYCO1, GABRA5, TMPRSS2, ZFPM1, CACNA1E, TPPP, GGH, NANOS1, GNG4, MARCHF5, FARS2, MIMS2, TLR4, KDM2B, CHST7, MVD, IP6K2, ARHGAP12, ZNF48, SLC61A1, TRAPPC6A, ESRRB, GBA3, PRSS12, FKBP4, AMACR, CCDC85A, SFXN3, EPB41L4A, PATL2, TNS3, WRN, CARNMT1, ICAM2, KIAA1549, VAT1, ENO1, ARRB1, MYO7A, ETV6, DHRS2, CCDC146, SEMA4C, MANBA, ETV5, GSTO1, FAM234B, LAMC3, HEXIM1, LGALS8, PLXNA1, MLLT11, MRPS2, TBX18, RAPGEF5, NRROS, MUC19, SRP14, BORCS6, CAB39L, ZNF398, MAPK3, FBRS, KYNU, BUB1B, PDE1B, DCK, ZSCAN18, VCAM1, RGL1, CRLF3, USP11, PLEK, UCP2, PHKA1, PPP1R8, PI15, SGPP2, PSD4, PPARGC1A, ZNF783, CTSE, LSM10, MPP7, PWWP3A, ZNF678, WDR81, TMEM120A, CD302, CASQ1, CMTM4, MAFG, PNISR, SLC4A7, STC2, SRR, SPOCK2, NSUN3, CHD1L, HIBADH, ARF4, ZBTB1, IDH3G, CITED2, CRELD1, ST3GAL5, RAB8B, ZNF622, EOLA1, NECTIN3, ERI3, KIAA1671, SERPINB1, PRTG, RDH14, FMO5, PCDHGA9, FAAP100, KCNAB3, TMEM38B, FAM193B, LRRC4B, PEX16, GBP1, MSN, FKTN, ST8SIA6, SH3BGRL3, TBL1X, IKBKE, PIK3C2B, PHLDA1, VWA8, FUT4, BTN2A2, MRPL42, SLC18B1, SLC4A3, GNAO1, DTX4, ALPK2, PCDHGC3, MRPL16, QSOX2, SRGAP1, FUT8, TIGIT, DOCK3, SYT12, NQO1, CRYBG1, ZNF461, ANP32E, SYDE2, MAPK10, RAD23A, ZNF737, HPDL, LY75, PLXNA4, LIMA1, ECPAS, SLAMF7, MYADM, FAM120C, SERPINA1, ACP2, TLE5, CDC6, PEX6, RNF150, RAC3, TYSND1, ABCA2, PELI1, IL21R, UQCRHL, ZNF605, PDF, SORT1, PRPF18, CFAP70, MVB12A, GNAZ, PFKFB4, LRBA, MRPL23, ABCG2, RNF115, TFPI, GMPS, CEL, TTC36, RPS4Y1, PMFBP1, BCL10, GAB1, RAB28, KANK3, SYPL1, CERS4, BSCL2, UQCRFS1, DNM1, PNKP, ICAM4, DLGAP5, PPIL4, ELMOD3, BACE2, DHTKD1, RNF138, LUZP1, ZNF804A, CTSH, ANKRD13D, MAN2B2, ZNF429, BCL2L11, BIN2, IRF4, ZNF646, SIAE, TMEM167B, SKP2, TUBA1B, MAF, MGAT1, CD63, CDHR1, BTF3L4, PSMA3, GMIP, SPINK5, RMI1, GEMIN6, BLVRA, TRIM56, YPEL5, NDUFS2, PLEKHB2, ENOSF1, MAD2L1, RIOX1, MARCKSL1, UBE2M, TPM4, SPATA31E1, CTBP2, ANXA4, SLC25A6, HLA-DQB1, UBASH3B, ST3GAL4, BEND3, APC2, PHAF1, ZNF784, VPS26A, RARA, UBAP2L, PELI3, MANF, CCDC18, CRLF2, NINJ1, KIF7, LHX2, RTN3, MSL3, ZPLD1, OSGIN2, NOL4L, LCMT2, BACH2, HEBP2, CABLES1, ALK, SMPD1, KIF1A, HAPLN3, ONECUT2, ANKRD44, SPIC, DNAJC30, PPCS, PGP, ATP8B4, CRELD2, PRKDC, ZNF701, PDE4D, TRO, TRIM13, MSRB3, CAMK4, PEBP1, PCDHGB5, KLF7, FOSL1, JPH4, RAB44, IRF2BP1, PNMA8A, TPD52, NADSYN1, CLDN12, MAGI2, RAB6B, WTAP, HACD3, TCF7, SLC25A2, MAPK6, INSM1, LYPLA1, DIAPH2, PIGC, GPR157, ZNF318, RAPGEFL1, NDN, CCDC90B, CHAC1, RRP36, SERPINB9, CD2AP, RBBP8, NAA38, DOK2, YAP1, EGLN1, FBXL8, TNPO1, ALMS1, GRIN2A, XIRP1, GBP3, SOX13, CCR4, MFSD12, DNASE1L2, SIM1, SMARCC1, KDELR1, TMOD2, ASS1, IQCN, OGFRL1, HSDL1, TENM4, SLC15A3, TDRD7, SDC2, SPATS2L, ZNF155, FOSB, LTA4H, GSN, TMEM185B, KIAA2013, NCKAP5L, CCT4, TRIM52, DYNC1I2, DOCK10, RGS12, ACKR3, FKBP8, USH1G, IL6R, MERTK, TTC14, FAT2, RASSF9, MITD1, INKA1, ZNF593, SERPINB8, ANKLE1, LLPH, C14orf119, NME4, UTS2B, ANKRA2, COL4A1, NFATC1, MORF4L2, NEURL1B, STK32C, RAC2, ESCO2, HMGCS1, KLHL26, AMMECR1, P3H4, IL17RA, SRP19, ARL10, CAPRIN1, MOCS3, TYW2, GNG2, CTSC, PSMB6, DPF1, ZDHHC24, RNASEH2C, TCP1, ZNF268, MYD88, IGBP1, ZNF460, IDUA, COPS6, PHF6, LIN28A, DRC9, ANXA2, NFIB, ZNF296, PPP3CA, H4C8, ABCD2, P2RY10, PCDHB14, ARPC4, DAGLA, CYC1, FAM89A, COMMD6, OGFR, PHPT1, GCC1, UBE2D4, CEP120, ST8SIA1, SP140L, FANCL, TEAD4, TEPSIN, GSPT2, RASA3, CFLAR, DTNA, ERVV-1, ATE1, PAX6, RIMBP3, NET1, TBC1D16, GPLD1, SEMA6B, TRAM1, CHFR, TSPAN32, CENPU, AHNAK2, SOCS3, RELB, PTH2R, TMPRSS6, LYRM7, DPH1, SPCS1, RAB10, ZFHX2, SOCS4, RNF19B, PRAG1, SKIC3, H4C13, WDR35, ZNF766, ADAMTS10, POTEH, MAD2L1BP, INPP4B, OBSL1, ACD, PAFAH1B3, NAPG, CYP7B1, PCDHGB3, TEP1, CLIP2, ARHGEF11, TASL, WDR91, PRKCI, IGF2BP1, TMEM225B, MRPL47, ZNF600, STARD10, HAGHL, RNF135, COQ10A, KMT2B, ZNF81, ANLN, KGD4, SAMD12, FNDC4, COPS8, GNB1L, CCDC71, AK4, CDC42BPA, NT5C2, ATF7-NPFF, EIF2S1, PSMG1, DPP8, LRPPRC, TRDMT1, ZNF628, PA2G4, STRA6, ANKHD1-EIF4EBP3, TSR3, CCDC88A, IQGAP2, ABHD17C, CFAP410, LRSAM1, ADAM23, YWHAZ, SKA3, POU3F3, DTWD2, POP5, CBFB, PRDM11, NID1, RIMBP2, ZNHIT6, LMF1, TMEM203, ALG2, MUTYH, CETN3, FAM171A2, DNAJC6, TCEANC, SPAG4, IFT52, ABCG8, RPN1, AEBP2, AP5B1, DET1, MCC, SIGLEC14, PSMA7, ZSCAN29, SPMAP2, MAPK1, PCDHGB4, SPCS2, ZNF18, SLC12A4, MRPS33, EDARADD, USP14, ITIH5, TNFSF13B, AFAP1L2, MARK1, ABT1, RNF125, DDB2, CSGALNACT1, ZNF493, SCN9A, PHF24, SAMHD1, TSPYL4, ALOX5AP, DPH6, ITPKB, CCT6A, RNF6, SNX11, SLC35C1, RTP4, COL4A5, MAP3K9, TSPAN2, MAP1B, SEMA4D, GREM2, COL16A1, AKT1S1, SNTA1, PGGHG, LCE1C, NAV1, PTGES3, ZFR, COMTD1, BRIP1, ESPN, RAB9B, ECT2, DTD1, SYNPO, RAB7B, DYNLT3, BASP1, CUL9, KARS1, SLC35G1, ANAPC13, TAPBPL, TRANK1, GANAB, TCEAL1, FOXN3, SNX6, NIPSNAP2, LACTB, PCDHGB7, MVP, CTH, FSCN1, TMEM147, RTN1, NUB1, TMEM106B, CISD2, TGFBRAP1, RNF144B, PARD6B, INPP4A, NRG2, RPRD1A, CSRNP2, RYR3, INTS13, PDIA3, ALPK3, C8orf76, SETMAR, TMEM143, GRIN2C, ZNF524, XAF1, KCNJ2, BKGD, EIF4E3, KLHL22, EPHB2, FBXO33, PKN1, ERV3-1, SND1, COPS9, CCND1, HECW1, MAP3K8, CDCA7L, ZNF654, PLA2G4A, HSD17B12, FAM222A, GPR171, ATG16L2, EPRS1, LDHA, CALD1, GTF2E2, HEY1, PLAT, INPP5K, CLDN16, ZNF567, EMC6, CES2, NUP155, NUDT15, TYRO3, BTBD19, BTBD6, VPS13A, STT3A, LRRC69, GPRC5A, THY1, CTNNAL1, SMYD3, CALU, ZNG1B, PARP14, CTXN1, CSE1L, HELB, PHGDH, PAICS, DPYSL5, KCNT2, NUDT17, AHCYL2, ADSL, RARS1, HPS6, RNPEPL1, TP53RK, IFNAR2, SLC1A5, AKR1C8, TMEM60, MYDGF, RBMXL1, UVRAG, IL1RAP, GIMAP2, SLC6A9, CDC42EP3, RAP1GAP, KCTD13, ZNF514, ATP6V0E1, ACP6, USP53, RPS6KA6, ACAT1, DALRD3, GSK3A, RPP14, ABHD6, RIMKLB, APOL6, CFTR, MRTFB, LRRC1, CD55, PTPRD, FOXC1, ZDHHC14, ZNF497, C2orf72, UQCC4, EGR3, COL6A3, STRAP, ADAM9, NXT1, ZKSCAN5, ZNF273, TBC1D4, NBEAL2, RHPN1, ZNF75A, SCFD1, APLF, SCYL3, APOBEC3G, C17orf58, TATDN3, UBA2, IFNGR1, LCE1B, ARHGAP24, MYO18B, PRDX4, BACE1, PHLDB1, DNHD1, FBN1, ETFDH, TEC, INHBE, RAP1GAP2, PPID, AMPD3, GMFB, PTPN11, CASZ1, HMSD, RHOQ, LEF1, ITGB2, METTL13, SLC25A51, NLN, ZCCHC18, ZNF26, LMAN1, CD48, TLN2, EXOC8, CINP, VPS35, CEP162, SLC35A2, PLEKHO1, DOLK, TPSG1, AR, NR3C1, IL23A, STOM, PCED1B, PPFIA1, LRRC32, SLC41A3, CSKMT, SIRPA, EMD, TMOD1, PTPRF, RASGRF1, KIF5B, CARF, GARIN1A, IL23R, GDF11, ATF3, CDC20B, RPL24, ZNF292, PLP2, PPP1R15A, SPRY4, ZBTB46, RPL41, HDAC11, SIX5, LGALS9, INSIG1, FANCF, STAP2, STEAP1B, TCIRG1, ZNF577, C10orf88, ANTKMT, NUDT22, RPL22L1, EPAS1, ELF3, ZNF79, MCIDAS, SLC16A7, DLAT, SLC12A9, ATIC, ACHE, CHST2, GSTA4, FOXD1, EBNA1BP2, PRKCZ, STK35, UTP11, NUDT21, IDE, TRIM37, PTPDC1, NRP1, CENPQ, MYO5B, VMA21, SDF2L1, LDB1, ARHGAP6, UBQLN2, CTU2, ACTR3C, SH2D3C, TECR, PCDHGA10, GOLPH3L, PIGG, KIAA1217, OGDH, SLC28A3, GXYLT2, ELF1, NAA30, HMGN3, ELAC1, SLC39A8, ZSWIM1, TALDO1, SPIB, HGSNAT, LAMTOR2, PCYOX1L, H3C1, BBS2, NEDD9, DEPP1, PRR7, SLC39A14, MSX2, RRS1, DVL1, C1orf21, SLC10A3, TXN, GABRQ, AIRIM, TSFM, USP51, CLIC5, MTX3, ANKRD13A, CLMB, PPP1R3E, SLC25A13, PMPCA, PITHD1, TXNRD1, FCGRT, DHRSX, NLGN4Y, MMD, MRPL40, FAM89B, KPTN, BMP2K, ASAH1, SPIRE1, PLEKHF2, ZDHHC8, PER3, AP1G2, MLYCD, SGCB, CENPB, TYK2, HIGD2A, PCDHGA5, CRISPLD2, VWCE, PRKAG2, ING2, UBTD2, CPSF3, GMCL1, CREBBP, TRIB1, EXD2, H4C4, SELL, NAMPT, PPME1, HSF4, YES1, TIGD2, POMP, USP45, AAR2, MRPL14, RHOG, SF3B6, SYT1, ENAH, WARS1, ITM2C, CENPH, ZNF180, NAT1, SSUH2, PTPRU, OPLAH, SERTAD1, FADS1, RAVER2, KLHL36, C11orf68, RSKR, SLCO3A1, BOLA1, WLS, HNRNPH3, KICS2, ABCE1, TOP3B, AACS, ZSCAN16, CYLD, POGLUT1, CYB561D1, TSC22D4, TOR4A, TEX29, PSD2, S1PR1, ACTA2, YIPF6, CCR10, TSPAN9, XRCC6, NTRK2, CXXC5, SERTAD3, PSPH, DUSP5, BNIP3, NTNG2, CADPS, ZNF566, ZNF599, APPL1, CYRIA, PARD3B, PXDC1, STYX, ETV1, KCNH2, NPM1, COL5A2, MAP2K2, SPAG1, ZNF468, GATA2, MMGT1, NUDT18, TMEM205, GALM, YIPF2, STIP1, KIF16B, MRPL53, PLEKHG2, TMED2, ZNF408, RNASEH2A, CPT1B, GPR68, KRT86, HTR2B, BCL6, CXCL8, SIRT7, NACA, MAP3K21, H6PD, CLIC2, ZNF672, DCTN1, MREG, CAV2, YY1AP1, ENOX1, CXADR, OSTF1, NEK10, EML5, MRC2, ZNF557, MAP3K7CL, ZSCAN2, FAM220A, PFDN2, ACER3, PSMB7, BAMBI, FBXL14, PCDHGA7, ABCA12, NLRX1, KLHDC7B, C12orf57, CPM, HECA, SV2C, SEC31B, TRABD2A, NDC80, MARCKS, RNF24, LRRK1, SNX20, TIMM8B, COPS3, IMPDH2, NRBF2, LRP1, CEP19, SEC24D, FAM8A1, PLPP5, MORC2, PLCL1, RABIF, IRAK4, JADE3, APOBR, AGO1, EIF4H, EXOSC8, C15orf40, HYLS1, SOS2, ATOX1, PARP2, FBXO9, SPATA13, MRPL20, LYAR, TPSB2, CHRM3, C8G, EEF1A2, RBM14-RBM4, LAMA1, IBTK, ABHD14B, PCDHGA8, G6PD, KAT14, DNAJC3, PCDHGA12, RAP2B, SIRT4, PKHD1, CREB3L2, IFT43, GTF2IRD1, ANKRD13B, ACOT2, GCAT, NBPF11, GOLM1, CSTF2T, DROSHA, ATXN7L2, RPP25L, NAGLU, PDE10A, NAE1, TBKBP1, TMED5, HLTF, ASPHD2, DEPDC1, TARS1, THYN1, PRKAR2A, CBR3, SDCBP, AKNA, ST18, CNIH1, NFKBIE, HECW2, GARS1, CPQ, PLEKHA4, MAPK8, PIP5K1B, SYTL1, NECTIN2, PTGR3, WTIP, ISM1, PPP1R16B, MGST1, ESYT1, HELZ2, SCAMP1, LOXL2, PLXNB3, ATP5PF, KDM4D, SRP54, PRXL2A, ETV4, MARS2, ARID5B, UNG, TMEM88, PPP1R14C, TBC1D10A, SCN8A, OST4, EIF5A2, IL17REL, EIF2B3, TSLIG3B, FASTKD5, GDF15, SRGAP2, BRD3OS, AKAP5, CNOT12, MRPS10, FAS, SMO, EDA2R, P2RX7, FAM53B, CR2, RAD54B, REL, TMCC3, ADCY6, EFCAB11, RPL36AL, TCF15, SCCPDH, BRAT1, SNX9, BBS12, COL5A1, MRPL55, PARP10, SLC60A1, SAMD9, MCM10, CSF2, PTGS2, DPYD, SSR3, MSANTD7, DUSP10, SSH3, ZFP36L2, ABHD17A, PPP3CB, MAP1LC3B2, DIXDC1, SLC7A5, NFAM1, TBX19, FHL2, FAM169A, BCL11B, COMMD5, PIK3C2A, MCTP1, UBTD1, SLC8B1, SEL1L3, SOWAHC, TRIB2, GARNL3, ATG101, ANO9, XPOT, SMARCD3, SHOC2, GP1BA, MTERF4, ADAM22, KLHL9, ZBED1, TEDC1, L2HGDH, YTHDF2, GPR132, NXPH3, IRF1, MYBL1, AHDC1, NOLC1, DDAH1, SMIM15, CISH, ARHGEF2, CRYBB3, VMP1, SNU13, DDX1, CCNE2, RABAC1, LARP6, SULF2, ADCK2, CHCHD7, POGLUT3, HAVCR2, FAM110A, SHLD1, WHAMM, STARD13, JAKMIP2, CBLN3, FLAD1, SLC43A1, ZNF536, SLC27A2, CYB5R5, MCOLN3, THAP12, SLC41A2, EIF2AK2, NSDHL, AP2A2, APOBEC3F, ZNF132, ARLN, KLF6, AHCYL1, TLR6, PEG3, QPRT, TMEM266, TRIM38, NOP10, PCLAF, S1PR4, ZNF703, ANKRD49, FOSL2, RASGEF1B, TREX2, HSPBP1, CNTNAP1, CPNE2, CTC1, SPRYD7, FECH, MAP3K6, JOSD2, TMPRSS3, KCNN1, RASSF8, NDUFB10, H1-10, PRUNE2, NCKAP1L, SESN1, CYTH4, CRIP1, ZNF844, RIN3, KCNMB1, ADPRHL1, KNL1, PYM1, LDLR, RHOBTB3, MCUB, FZD3, C5orf22, SLC1A4, PRCC, SP110, CCDC85B, CDS2, DENR, LRG1, CGRRF1, MPPE1, TTBK1, PRRG2, GADD45G, NDUFAF4, HPF1, KIAA0586, PBX4, TKT, IL1R2, BLOC1S3, ZNF730, OXSM, HYAL4, CDH24, ENTHD1, GNG12, RNF220, PEX13, WDR54, NECAP2, TMEM106C, HLX, LBH, KCNQ3, NF1, TUBE1, TUBD1, AKAP17A, AMZ1, NCAM1, PPM1A, PRKAR1A, CYP26B1, SLC15A4, KCNQ5, PDLIM2, NIBAN1, APH1B, DIS3L, VSTM2L, SMARCD1, MPZL1, MSI1, DOK7, EYA3, NUP54, RUBCN, REXO2, PELO, NUSAP1, CLYBL, MTSS2, CCDC71L, RAB33A, COL1A1, METTL18, COQ3, ZNF441, STMN4, COL22A1, ATAD3A, TAF7L, NUAK1, C1S, PPP1R9B, PRMT2IP, FDXR, BBC3, RUNX3, TRAP1, MRPL44, RHPN2, NTN1, BCL3, ICOSLG, IRF2BP2, SEPTIN3, IL12RB2, NUP160, TCTN1, CCL22, PAQR8, ARL3, PATJ, ERO1A, RFXAP, ATAD2B, FAM168B, MSL1, NECTIN4, NANS, ZNF394, RIGI, SOCS2, ISLR, MRPL15, PHKG2, NCAPG, PCDHGB2, GDPD5, TTC39B, SSTR2, COL18A1, KCTD1, ARL6IP5, PUS7, FBXL3, GPT2, NBPF10, TIGAR, SHANK2, SEMA4A, SLC1A2, FOXP1, HLA-F, MOB1B, LIN7C, KRCC1, SAMD9L, NOL4, DNMT3B, PRDM2, NUP188, PANX2, FBXO6, CCDC28A, RIPOR2, LRRC8C, ALDH1B1, SPTBN2, ATP6V0A1, ZNF418, ERCC5, PRELID2, ZNF541, TBCC, CCDC30, SBDS, RGS14, TLCD5, ZNF253, XBP1, RNF157, GLO1, PPP1R26, GYG1, GET1, RSAD2, DBI, CRMP1, NDFIP1, CD226, PCDHGA6, EI24, VPS18, MYO10, MUC16, PLEKHH3, KCNIP2, NOA1, MTRES1, IL18BP, DLGAP4, FSD1, GAA, PTPN3, XPC, YBX1, POLD4, S1PR3, PCMT1, AHI1, CHST1, TRIM16, ANTXR1, APOD, APEX2, FUBP3, ARID5A, GGA2, EML1, CALCOCO2, PGBD4, CALCOCO1, C14orf132, MRPL41, ATP1A4, DHX33, ALG5, PHLDA3, SCAMP5, BIN1, LIME1, CCDC88B, PCDH9, SCMH1, PRMT6, PDK1, PIR, FRMPD2, CCDC33, EFCAB6, PSMB2, ASTN2, RCSD1, LCN10, FOXP4, IKZF2, ACBD7, DNAJC17, TSLIG3C, GAS2L1, CCDC124, SLC27A6, MRPS18C, CLP1, LTBP2, RWDD3, PABPC4, LNP1, RAB9A, PCDHGB6, C2orf78, RELCH, DFFA, GTF2H5, DIPK1B, PIDD1, ATP13A3, FBXW4, NMRK1, NOXO1, SUPT3H, CLSTN3, CRTAP, YIF1B, CLIP4, PCGF6, COG8, SEPHS1, PKN2, MEIS2, ADGRB2, F5, NPL, KCNJ14, ADO, LSM4, TSEN15, KREMEN2, CYP4F3, ZBTB5, ZNF250, SLC38A10, ITPRIP, EGR1, MRPL34, CRYBG3, TPST2, MSLN, TUBA1A, PTK2, DSE, COL7A1, DDR2, ATPAF1, MT1X, ARSG, PLCB2, FJX1, ZXDB, EPM2AIP1, RBM15B, IARS1, PTGES2, CRIM1, DST, UBL4A, CCDC127, TPSAB1, DEF6, TP53I3, PBDC1, KCNS3, IL15RA, PTPN6, PVR, STING1, MFSD11, TWIST1, HEMK2, PSAT1, COQ8B, FHIP1B, NCS1, POLD2, STK26, ARHGEF40, CHST12, SLC9A7, DMRTA1, AMN, GPR52, BCL7C, BAX, POLR2H, NKX2-1, NELFCD, ZSWIM5, TMSB10, GYS1, UMPS, OXCT1, IL2RA, PECAM1, ZNF680, FGD5, TERT, CMPK1, CFAP44, STRBP, SLC7A11, MXD4, EMP2, PABIR2, IL6, EXO1, NDOR1, KLHL6, OSBPL6, UBE2H, INHBA, DLL4, ADAM8, CYSTM1, POC1B, RAB39B, EEFSEC, TNFAIP8, RESF1, BAAT, EGFR, HACE1, FBXO10, MT2A, STOML2, SNPH, CD53, LRRCC1, ZNF140, SOX5, STRIP2, YARS1, PGRMC1, GSPT1, SPAG9, SPOCK1, SH3TC1, GPRC5B, KBTBD8, ITGBL1, CALHM1, RTL8A, MGAT2, ZNF343, STK32A, CCNL2, DNAH6, PHF10, CBS, PLEKHG1, ADAP1, MYBL2, ITGB4, TMEM158, BEX4, HTRA2, MRPL1, CES3, HDAC10, ZNF670, TSPO, EZH2, ABHD15, HEXD, TMEM238, AIRE, TSSC4, MYRIP, KIAA0930, ATP1B2, KLF13, MTHFS, IPO11, STXBP1, DECR1, NEK6, RAD51B, RASSF4, ORAI3, OLA1, SLC31A1, ZNF189, BTD, MTURN, CASKIN2, PGBD1, PRPF19, NRXN2, CHST14, ZMAT3, SMG8, ELOVL6, MAGEF1, SEH1L, GCLM, C3orf62, COX14, HES1, ASB8, ATP1B3, AGTPBP1, RORA, CABIN1, TMEM123, CYS1, CCDC32, MR1, PRDM1, ZNF431, TRIM8, DOP1A, RTL5, SHC3, CPNE3, SSR1, CRYL1, HSPA4, SGSM1

Column: GTC-30-0-s002.xlsx-TableS1-GeneSymbol
Genes (1869): RNF6, PAICS, COQ3, IARS1, TMEM205, CYS1, ATG101, AMACR, MSN, RPP25L, MLLT6, BLOC1S3, CRELD2, NFAM1, ESYT1, HELB, NELFCD, GP1BA, WHAMM, CES2, PTK2, SORT1, GPRC5B, HMGCS1, TENM4, SIX5, CLIC2, DVL1, RNF24, KLHL26, FBXO10, ANP32E, DPP8, CALCOCO1, CYTH4, ABHD17C, CSE1L, IL23A, CDCA7L, MAP3K21, RDH14, SIPA1L2, CTSC, FAM89A, APC2, TIMM8B, RPL22L1, PIK3C2A, NMRK1, LPP, DLGAP4, CRIM1, ZDHHC24, SLC12A9, INTS13, DCK, TRAPPC6A, CABLES1, IL17RA, IL23R, PHPT1, VPS35, FBXL8, KCNJ2, ANKRD13B, HLA-F, COL5A1, IKBKE, CLSTN3, NOL4L, TPST2, DFFA, TSLIG3C, CYSTM1, SAMHD1, BTF3L4, PDK1, RNF220, GTF2E2, NECAP2, SERTAD1, FARSB, SPCS2, TUBA1A, ESPN, TYW2, SAMD9L, KARS1, PABPC4, TMEM123, ADAP1, CMPK1, PRDM11, SLC35G1, DEPDC1, SLC4A3, CCDC32, RAB6B, KMT2B, AIRIM, PRUNE2, LSM10, PRPF19, SLC27A2, TNFAIP8, HPDL, ADAM22, CLDN12, LDHA, ZNF189, PSMB2, PTPN11, ZNHIT6, HSD17B12, ZNF48, CD63, BBS12, COL22A1, VAT1, CALHM1, POC1B, AGTPBP1, BTBD19, SDF2L1, TMEM185B, SSUH2, NECTIN4, NIPSNAP2, PCDHGA6, ITGB4, COPS6, CGRRF1, EML1, GAA, IL12RB2, CDC6, H4C8, EGR3, C2orf72, DIXDC1, MSI1, SIAE, AHDC1, BIN2, MARCKSL1, CYB5R5, HEBP2, PVR, MRPS2, TPM4, ALK, APOBR, YTHDF2, CISH, TIGAR, TTC39B, SCYL3, TEAD1, MAPK6, NOLC1, SULF2, SNPH, TBC1D10A, LSM4, GSPT1, MMD, BLVRA, ANKRA2, ASPRV1, MORF4L2, ZNF26, PHKA1, ARHGAP6, PLXNA1, PTPRU, POU3F3, RUBCN, NUDT21, BTN2A2, STARD13, STK26, ABT1, RPRD1A, ZNF804A, LRRK1, WARS1, CRYL1, UBTD1, PSMG1, RMI1, EDARADD, H4C4, TCF15, ZNF646, VPS18, GNG2, PIR, RAB9A, PLXNB3, HAGHL, ZNG1B, RAVER2, ADAM19, HSPBP1, SPATA31E1, RFXAP, SLC15A4, SLC43A2, UBE2M, DNMT3B, USP14, KLHL36, RABAC1, ZNF461, TBL1X, FKBP4, RAD51B, MEIS2, DIS3L, HSPA4L, LHX2, FAM171A2, HLTF, MUC19, TJP1, ATP1B2, RAB9B, PPP3CB, INSIG1, ATP8B4, PCDHGA5, RPL24, RAB28, HTRA2, JPH4, NUAK1, MPPE1, TRAM1, GPT2, MCIDAS, ZNF132, CTNNAL1, ZNF431, TAF1A, KDM2B, PSAT1, SIRPA, IQGAP2, HYLS1, SLC25A2, ZNF117, ENOSF1, ZNF250, CSRNP2, NCKAP1L, ANO9, ARHGEF2, BBC3, MSL3, ANXA2, COG5, SEC31B, COL16A1, MLLT11, STK17A, TRIB2, C20orf204, KPTN, ATXN7L2, MSRB3, QSOX2, SOCS2, PYM1, FKBP8, TUBA1B, NDC80, CCDC33, PRTG, FOXP1, DLGAP5, EGR1, FECH, SPCS1, TOP3B, NEK10, TPPP, TMPRSS2, DEPP1, TSPAN2, HPF1, BAMBI, TSFM, TMEM60, TYRO3, OBSL1, RNF115, INSM1, ITPKB, NT5C2, TCEANC, PNKP, XRCC6, CHST2, PHAF1, RNF19B, FNDC4, UBASH3B, TBX19, SOS2, TRIM8, ARF4, RASA3, C1orf21, CD53, CENPQ, IPO11, PTPN6, TMEM167B, FKTN, SH2D3C, FLAD1, ITIH5, CXADR, POGLUT1, NUP188, MVD, MAN2B2, EBNA1BP2, USP51, PKHD1, VWA8, OXCT1, SCAMP5, GPLD1, AKAP5, GARIN1A, CCDC85A, ALG5, SYT1, SLC6A9, GPR171, SCAND1, TRIB1, GALM, GOLPH3L, PCED1B, BOC, JOSD2, KCNQ5, WTIP, USP53, UBTD2, GSTA4, MAD2L1, BKGD, CLP1, UQCRFS1, ANKRD44, RPS4Y1, PPARGC1A, FOSL2, FAT2, COPS3, ENTHD1, ZNF429, PNMA8A, MT1X, SLC1A4, ST3GAL5, ATP13A3, ZNF672, LIMA1, OSBPL6, BCL2L11, TAPBPL, MAF, SH3BGRL3, IL15RA, CALD1, PRELID2, RIOX1, ADPRHL1, NUDT15, PARP10, MTERF4, PEX13, GDF11, PIP5K1B, CRYBB3, DENR, PRKCI, CLIP2, SYT12, AKR1C8, ZNF420, GCAT, SBDS, DHX33, PRDM2, LRSAM1, FBLN5, UTS2B, RIMKLB, PELI1, MAP2K2, STYX, TMEM225B, CPT1B, SSR1, FUBP3, RPP14, GARNL3, PCDHGA7, UBE2D4, MAP3K8, TMEM266, TPD52, ABCE1, HELZ2, GABRQ, SLC1A2, CD48, ATAD3A, LEF1, SCAMP1, ZNF567, ACHE, KDM4D, GNB1L, TEPSIN, ATG16L2, ZCCHC18, CLIC5, EOLA1, ZNF408, CCDC85B, DALRD3, PMFBP1, C1S, DAGLA, ACBD7, PLCL1, HMSD, ZNF680, RAP1GDS1, IP6K2, TRAP1, BSCL2, PLAT, NXT1, ZBED1, CALU, SLC12A4, CAPRIN1, TIGD2, SLC27A6, GLO1, KCNJ14, KCNN1, RIN3, ZNF18, DHRSX, KIF5B, ATOX1, ZNF566, COPS8, GYS1, HPS6, SERPINA1, SCARF2, NTRK2, ZNF557, ESRRB, DTD1, PDE4D, RAC2, EXOC8, SLC39A14, RAPGEFL1, TRABD2A, RPN1, AHCYL2, LYPLA1, KLF6, PEX16, SP110, TRIM16, YBX1, ZSWIM1, SEMA6B, CRLF3, CLIP4, PCDHGA10, DPH1, TUBD1, AKNA, ADSL, BTD, PI15, SLC43A1, NOL4, FHIP1B, MCOLN3, MYO10, CEL, FMO5, RBBP8, SLC10A3, GMPS, ASS1, DUSP5, PEBP1, KLF7, PPP1R9B, SLC1A5, CCDC30, MAPK8, MRPL14, ZNF180, SLC31A1, FAM53B, MAP3K7CL, EFCAB6, SRR, NAA30, CITED2, PHF10, PDLIM2, RSL24D1, FBXW4, PCDHGB3, MCUB, ZNF155, INPP4A, ARID5A, CRLF2, HFE, EIF2S1, WDR35, L2HGDH, SIRT7, C5orf22, FAM110A, UTP11, ZNF599, ITPRIP, CLDN16, SSH3, DDB2, STRAP, FASTKD5, IL2RA, USH1G, CFAP410, MYO5B, WTAP, MVB12A, CACNA1E, PRSS12, PCYOX1L, LYRM7, MYRIP, DDX1, NFATC1, DEF6, ZNF654, NANS, VPS13A, SPIRE1, HAVCR2, GBA3, IDE, TMOD1, IL6R, MTX3, EIF4E3, NTN1, STXBP1, STT3A, SLC4A7, TIMP1, HGSNAT, ABHD14B, SNX6, MRPL20, TIGIT, STING1, ADAM23, RASGRF1, CCNE2, FYCO1, PLEKHG1, IFNGR1, PSD4, MYD88, LIN28A, CDC42BPA, MXD4, FHL2, MRPL16, WDR81, BEX4, OXSM, LRBA, CCT6A, C15orf40, ENOX1, TFPI, TTBK1, MAP3K9, PKN2, LNP1, H1-10, MFSD11, KIAA1217, LRRC1, LTBP2, ABCD2, USP11, TLR6, ACER3, TSPAN9, PIK3C2B, FAM8A1, NDUFS2, SYPL1, SPINK5, AKT1S1, SPOCK2, PPP1R16B, APPL1, PHLDA3, S1PR4, PLEKHB2, DEPDC4, COG8, TLN2, FOSB, CTC1, SCMH1, LDLR, NLRX1, POTEH, SNU13, CNOT12, PCDHGA12, FJX1, RASSF9, CRMP1, PIGG, RASSF8, GSTO1, GRIN2A, KDELR1, MR1, FAM220A, DNAJC3, CISD2, AR, ZNF783, CHAC1, LBH, ZSCAN2, BRD3OS, SNX9, PLEKHG2, FAM193B, PPID, MSL1, LRPPRC, RSAD2, PDIA3, ASTE1, SRP14, PCDHGA8, DOCK10, TPSB2, COPS9, SRGAP1, EPB41L4A, SKIC3, PABIR2, RORA, RTN1, PCDHGB5, WDR91, PLEKHH3, PPP3R1, FIG4, ZMAT3, INKA1, CYLD, HDAC10, SNX20, COX14, SNTA1, SESN1, CCND1, CHCHD7, CCDC88B, AP5B1, RASGEF1B, ADISSP, LDB1, TECR, AP1G2, ERV3-1, CD2AP, POMP, SPATA13, STEAP1B, AMPD3, CDHR1, SHOC2, CYP4F3, FOXC1, DHTKD1, SIRT4, KLHL9, DIPK1B, TMEM120A, PCGF6, SHLD1, ISM1, FARS2, CRELD1, IDUA, SEH1L, SPMAP2, FAM120C, NCAM1, SPAG9, CFTR, NBPF11, GSK3A, BMP2K, IGF2BP1, ALMS1, KIAA0586, XPC, AAR2, RNPEPL1, ZNF703, SMARCD1, MAGI2, ITGBL1, RARS1, PDE1B, CREB3L2, THYN1, KANK3, SMG8, RNF217, PRKCZ, ARL10, ICOSLG, NOP10, SLC60A1, PRXL2A, ABCG8, CXCL8, DHRS2, HDAC11, NINJ1, LAMC3, ABHD17A, TMEM106C, TWIST1, SEC24D, BBS2, NET1, IDH3G, MOCS3, PAQR8, HIGD2A, TMED2, PMPCA, ADGRB2, ETV1, CFAP44, ZNF398, GAS2L1, BMP1, ZNF394, STC2, STK35, PFKFB4, ECPAS, SLC16A7, CCDC124, MTHFS, INPP5K, RNASEH2A, ZBTB5, PSMA7, RAB10, H3C1, SPAG4, SPTBN2, ETV5, BRAT1, RIGI, CEP120, IL1R2, AHCYL1, CREBBP, ATP6V0A1, DIAPH2, PRICKLE3, BCL6, OLA1, KIAA2013, APOD, TSEN15, NBEAL2, FOXP4, FANCL, PCDH9, IFNAR2, GAB1, SKA3, TMED5, PDF, NRBF2, RAD23A, COMMD5, CD40, ABCG2, SLC41A3, ZNF628, STK32A, PBDC1, ATP6V0E1, ADO, KCTD1, NAPG, CHST14, RNF144B, GDPD5, POLR2A, PGGHG, RARA, KLHDC7B, GBP3, FBXL14, APLF, DOLK, ZSCAN29, NDN, NRG2, IFT70A, SETMAR, ZSCAN18, SAMD12, YY1AP1, STARD10, RAP2B, EYA3, STAP2, RCSD1, AIRE, PTPRD, FAAP100, KLF13, SIGLEC14, EEFSEC, MUTYH, RGL1, RAP2A, PSMB7, THY1, PRDX4, NUP160, PIH1D1, NACA, SEPHS1, KCNAB3, GNAZ, ECT2, VCAM1, APH1B, SYDE2, KCNT2, NEURL1B, TASL, SEMA4A, RPS6KA6, SHANK2, BCL11B, TBC1D4, GAS6, ING2, FEN1, TGFBRAP1, SKP2, GXYLT2, MARCHF5, PLCB2, RTP4, ICAM4, EMD, MREG, TNFSF13B, PA2G4, TRIM22, CDS2, MRPL1, ABCA2, TXN, CADPS, TMEM143, DECR1, STK39, CFAP70, NOXO1, GTF2IRD1, TEAD4, NQO1, RSKR, PELI3, SLC9A7, ZNF541, GGA2, ADAMTS10, NDUFB10, H6PD, SAMSN1, HEXIM1, MYBL1, GATA2, RTN3, GSN, GNG12, PHLDA1, CHD1L, RBMXL1, CIITA, MTURN, PPM1A, ACTA2, ACTR3C, C14orf132, LGALS8, NAA38, AFAP1L2, HNRNPH3, ASAH1, LUZP1, SMPD1, HLX, RELCH, ZFP36L2, TRO, ST3GAL4, NRXN2, NDUFAF4, KNL1, ATPAF1, EGFR, PTGES3, TRIM52, PLEKHA4, STRN4, NRROS, ZPLD1, GABRA5, MUC16, PHLDB1, SND1, ALG2, RABIF, TSPYL4, VWCE, NUP54, SSR3, EXOSC8, DNM1, KBTBD8, VMP1, SLC38A10, LAMTOR2, FAS, ZSWIM5, MCC, SP140L, CASKIN2, SCN9A, GBP1, MGST1, GMFB, FN1, POLE2, HMGN3, HDHD2, AHI1, ZNF593, SRGAP2, IRF1, EEF1A2, TCTN1, ARSG, YES1, TMEM238, DCTN1, NUDT22, TNPO1, EIF2B3, ARHGEF4, IFT43, ALDH1B1, NF1, ELF1, ANXA4, YIPF2, TSPO, SYTL1, KIAA1671, DPH6, PLP2, PPP1R3E, PRDM1, EIF4H, PRCC, MCTP1, DSE, LRP1, PPP1R14C, H4C13, KICS2, SERTAD3, SCN8A, TCEAL1, CETN3, OGFR, ETFDH, BASP1, SLC25A6, PRR7, RNF125, TUBE1, IRF2BP2, FBN1, TTC36, PDXDC1, NEDD9, TCP1, PHKG2, ANKRD49, DOCK3, ZNF468, ACP2, ESCO2, GPD1L, TATDN3, ZNF678, SEMA4D, CSTF2T, AHNAK2, METTL13, IKZF2, NDFIP1, LRRC8C, BRIP1, SH3TC1, CHST12, RASSF4, ERI3, ARL3, ABHD15, HACE1, INHBE, DROSHA, GEMIN6, DPF1, SMO, IL17REL, CPS1, ADAM9, PTGES2, CCDC71, ZNF296, TYSND1, COQ8B, ORAI3, CDH24, NCS1, DOP1A, SOCS4, CLYBL, CRISPLD2, KRT86, COL18A1, CCDC146, LRRC32, SERPINB9, CES3, CD302, CYP26B1, RELB, SFXN3, GRIN2C, ZNF273, G6PD, EDA2R, STMN4, MTRES1, HSDL1, LRRC69, PECAM1, DRC9, SUPT3H, LMAN1, CTBP2, CCT4, SF3B6, SLC35C1, MT-ND5, FOXN3, CRTAP, CAV2, PIDD1, ANTXR1, FAM234B, CENPU, PARP2, ARLN, YIPF6, CHST7, COL4A1, CCR4, PAX6, PSMB6, DPYSL5, INPP4B, TNS3, SRP19, MOB1B, KCNMB1, EXO1, NAV1, OPLAH, MGAT2, CCDC18, DBI, TREX2, MARS2, NUSAP1, SLCO3A1, FCGRT, MAP1B, GNG4, MYDGF, STRIP2, ATP5PF, PCDHGB2, KCNH2, NFKBIE, MARK1, ARL6IP5, C12orf57, RHOG, ADAM8, PARP14, TRANK1, ITM2C, BHLHE40, HLA-A, MT2A, VSTM2L, ATE1, NFIB, RGS12, TP53I3, ASPHD2, RHOQ, DDR2, PSMA3, MYO7A, AK4, MRPL53, TMCC3, ZNF497, JAKMIP2, FOSL1, POGLUT3, SGPP2, SHC3, ERVV-1, TAF7L, ASB8, APOBEC3F, KIF1A, HEXD, PELO, APOBEC3G, PRADC1, HSPA14, LRRC4B, MERTK, RTL8A, SERPINB1, HLA-B, ARHGAP12, MMGT1, ARHGEF40, CHST1, RBM14-RBM4, APEX2, KREMEN2, SERPINB8, PCDHGA9, LY75, FSD1, XBP1, EIF2AK2, PKN1, GANAB, FBXO6, PRKAG2, MAP1LC3B2, RAPGEF5, PLEKHO1, LOXL2, FANCF, NUP155, C8orf76, ZNF790, ANKHD1-EIF4EBP3, ACOT2, UNG, METTL18, LCE1C, ARHGAP24, STOML2, HNRNPLL, PPFIA1, CBLN3, ZNF460, CYP7B1, NCOA1, ANKLE1, YWHAZ, PEG3, FAM169A, IGBP1, ST18, C3orf62, NECTIN3, JADE3, NUB1, GDF15, LIN7C, PCDHGB4, PCDHGC3, CSGALNACT1, ZXDB, CPSF3, MYADM, TOR4A, FRMPD2, LCMT2, PTGS2, ACP6, COL6A3, CENPB, FGD5, TRIM38, USP45, ZNF622, TLE5, SNX11, PSD2, CCNL2, CR2, PRMT6, RNF135, MGAT1, KCNS3, REXO2, C2orf78, ZNF343, MRPS18C, DNAJC30, MTSS2, PGBD1, BORCS6, MYBL2, STRA6, ZNF514, TPSG1, SLC18B1, CCDC88A, NCOR2, PPP1R15A, ELOVL6, FUT8, RTL5, CTH, NME4, IRF2BP1, MSLN, COL4A5, PXDC1, MARCHF9, TP53RK, PRAG1, CBR3, CPNE3, SEMA4C, CPNE2, KCTD13, PITHD1, ZFYVE19, NEK6, CD226, RORB, MRPL41, BCL10, TSR3, CCR10, SLC25A51, PRKAR1A, ALOX5AP, TMEM38B, TEX29, NID1, IL6, RBM15B, NANOS1, EIF5A2, SPAG1, IMPDH2, PUS7, CLMB, ACD, ANTKMT, SOCS3, KIF16B, ZFHX2, DNAJC17, NKX2-1, SGCB, LTA4H, S1PR1, EPM2AIP1, SOWAHC, CUL9, ONECUT2, ZNF418, RESF1, ZNF737, YAP1, UBAP2L, CSTF3, CEP162, YARS1, GCLM, MORC2, ZNF79, RYR3, TSC22D4, RHPN2, PHGDH, EPHB2, GSPT2, SPOCK1, IFT52, GPR132, MAD2L1BP, SLC15A3, LRRCC1, HARBI1, FAM222A, ZNF524, COL1A1, ARHGEF11, SGSM1, NR3C1, EFCAB11, PLXNA4, TMSB10, GMCL1, ANKRD13D, ALPK2, LCE1B, UBA2, YIF1B, SMYD3, KCNQ3, TLR4, TEDC1, CABIN1, SLC41A2, EI24, MRPS10, COQ10A, CBS, WRN, CSKMT, P2RY10, PTPN3, ZNF140, MRPL44, TLCD5, PRPF18, NADSYN1, AGO1, DDAH1, OGFRL1, ERO1A, RPL36AL, SLC35A2, DTNA, PER3, MRPL34, ARHGAP31, PFDN2, GET1, TBX18, SLC8B1, NAMPT, SLC7A11, EGLN1, ELF3, CDC20B, POP5, PARD6B, HEY1, SLC39A8, ZNF253, MAPK10, SEPTIN3, LACTB, DMRTA1, DUSP10, CHRM3, MIMS2, ITGB2, TXNRD1, XIRP1, SMARCD3, ST8SIA1, RIMBP2, MSX2, OSTF1, TMEM158, DOK7, WLS, SV2C, CYRIA, BEND3, MVP, STK32C, ZNF441, RNF157, TBCC, CCDC127, UCP2, MARCKS, IL18BP, FAM168B, NTNG2, C17orf58, AKAP17A, TYK2, NDOR1, ZNF784, MCM10, SPIB, CRYBG1, EPAS1, ZNF577, MIEN1, ACKR3, UQCC4, RRS1, MFSD12, SELL, RAC3, MRPL55, ZDHHC14, TCIRG1, MT-ND4, AACS, TMPRSS6, PTPRF, RAB33A, BUB1B, MRTFB, ZFR, CASQ1, PLEK, PCMT1, POLR2H, ALPK3, C10orf88, GPR52, YPEL5, FBXO33, CAB39L, DYNC1I2, TMOD2, BTBD6, GYG1, TTC14, ATP1B3, TRIM13, CASZ1, ZKSCAN5, LAMA1, PCDHGB7, ZNF600, NCAPG, CHFR, RGS14, SLC28A3, UQCRHL, TPSAB1, PNISR, CENPH, SSTR2, LGALS9, RHPN1, MYO18B, HLA-DQB1, DTX4, NBPF10, RAB44, HSPA4, ATF3, NLN, GREM2, HTR2B, NOA1, S1PR3, ARRB1, XPOT, F5, OST4, PIGC, DOK2, CCDC90B, MAP3K6, SPIC, MPP7, NUDT17, POLD2, BAX, NCKAP5L, ISLR, IQCN, RAP1GAP, ZNF536, MAFG, HEMK2, CNOT7, CINP, KAT14, RNF138, MRPL23, RNASEH2C, PGBD4, RPL41, NSDHL, PRKAR2A, EMP2, DYNLT3, PSPH, FBXL3, KGD4, FADS1, TRDMT1, TST, EZH2, DET1, CYC1, UBL4A, IRAK4, ERCC5, CCDC71L, OGDH, XAF1, RUNX3, KATNAL2, DTWD2, RAB8B, ZNF318, PCDHGB6, FSCN1, MAP3K12, PHF6, TBC1D16, SLAMF7, ENAH, ELMOD3, CSF2, PPP2R3B, EMID1, ZFPM1, CPQ, ZNF670, CBFB, MRPS33, SPRY4, ZBTB1, ASTN2, LMF1, ZNF730, RAD54B, KIAA0930, SLC25A13, MANF, NAE1, MAGEF1, CARF, BACE2, DLL4, PLPP5, RRP36, NPM1, RNF150, MITD1, CCL22, GPRC5A, PPME1, CFLAR, PTGR3, OSGIN2, ZNF605, DNASE1L2, NXPH3, WDR54, TMEM203, PRMT2IP, C11orf68, TEC, FOXD1, AEBP2, CRIP1, ETV6, MANBA, UBE2H, PRKDC, KCNIP2, FCGBP, BCL3, DNAH6, MPZL1, QPRT, GNAO1, BOLA1, UBE2T, CARNMT1, PPP3CA, PCDHB14, TARS1, PHF24, CDC42EP3, SEL1L3, ZNF493, KLHL6, HLA-C, SLC61A1, GCC1, TSPAN32, BIN1, RAP1GAP2, LIME1, PGP, CNTNAP1, TSSC4, CTSH, AMZ1, SPATS2L, REL, RNF32, COL7A1, PANX2, EXD2, TDRD7, CTSE, RAB39B, ACAT1, SCCPDH, RHOBTB3, STIP1, CRYBG3, PATJ, DLAT, ABCA12, UVRAG, CALCOCO2, DST, CNIH1, KIAA1549, NAGLU, ICAM2, ZNF292, INHBA, FZD3, UMPS, PARD3B, RWDD3, LLPH, HECA, ANLN, THAP12, ADCK2, TCF7, PATL2, GPR68, APOL6, TRIM37, ZNF277, ZNF777, ETV4, STOM, ANKRD39, CXXC5, GMIP, NPL, TERT, HYAL4, SF3B5, LARP6, BACE1, ARPC4, CTXN1, BCL7C, MAPK3, ABHD6, RIMBP3, TMPRSS3, PPP1R8, P2RX7, ATAD2B, ZNF81, PPCS, MRPL40, IL1RAP, FDXR, ZSCAN16, SMIM15, ZNF766, IRF4, MRPL42, ARID5B, HECW1, SDCBP, IL21R, ANAPC13, FUT4, C14orf119, PGRMC1, MATR3, PPP1R26, ADCY6, CD55, LYAR, KYNU, C8G, EPRS1, COMTD1, CYB561D1, HAPLN3, HSF4, IBTK, TMEM106B, MRPL47, P3H4, PEX6, NSUN3, AMN, CMTM4, TBKBP1, CPM, VPS26A, LCN10, GIMAP2, CCDC28A, UBQLN2, NRP1, CAMK4, TMEM147, GGH, FBRS, TRIM56, SMARCC1, STRBP, GTF2H5, KLHL22, MRPL15, COMMD6, COL5A2, ELAC1, GOLM1, DNHD1, NLGN4Y, MLYCD, PBX4, KRCC1, FBXO9, AP2A2, SLC7A5, PPIL4, ST8SIA6, VMA21, EMC6, HACD3, PLA2G4A, SIM1, ATIC, TALDO1, TMEM88, TSLIG3B, SOX13, SDC2, PRRG2, RAB7B, SRP54, GPR157, SPRYD7, SPN, CERS4, PAFAH1B3, ANKRD13A, ZBTB46, ATP1A4, FAM89B, NECTIN2, NIBAN1, KIF7, NUDT18, ZNF75A, AMMECR1, CTU2, BACH2, RIPOR2, TEP1, BAAT, CEP19, SYNPO, ZDHHC8, EML5, ZNF268, LRG1, ENO1, MRC2, PCLAF, PTH2R, ZNF844, HECW2, NAT1, POLD4, SCFD1, DPYD, SAMD9, PDE10A, PTPDC1, MAPK1, GADD45G, ZNF701, HIBADH, DNAJC6, HES1, TKT, PLEKHF2, BNIP3, SOX5

Column: GTC-30-0-s002.xlsx-Table_S2-Unnamed_0
Genes (21): IGF2BP1, METTL14, RBMX, YTHDF2, VIRMA, IGF2BP3, METTL3, CBLL1, YTHDC2, ALKBH5, ZC3H13, FTO, WTAP, YTHDC1, YTHDF1, IGF2BP2, RBM15, HNRNPC, HNRNPA2B1, YTHDF3, RBM15B
